Paper: PMC8811179
Gene lists read by software from the paper's tables and supplementary files (Rummagene). Names were converted to human gene symbols, whatever the organism studied; row order is not kept.

Column: CCR3-10-e05359.nxml--Unnamed_2
Caption: by analyzing their genome. 32 , 33 Reported driver mutations are shown in Table **4**  Reported driver mutations of biliary tract cancerBRCA2ARID1AIDH2ELF3 aPTEN
Genes (5): ARID1A, BRCA2, ELF3, IDH2, PTEN

Column: CCR3-10-e05359.nxml--Unnamed_3
Caption: by analyzing their genome. 32 , 33 Reported driver mutations are shown in Table **4**  Reported driver mutations of biliary tract cancerBRCA2ARID1AIDH2ELF3 aPTEN
Genes (5): ARID1B, ARID2, EPHA2, ERBB2, GNAS
